Gene lists read by software from the paper's tables and supplementary files (Rummagene). Names were converted to human gene symbols, whatever the organism studied; row order is not kept.

Genes (17): AKT1, CCND1, CDH1, CDKN2A, CDX2, EGFR, ERBB2, GAST, IL1B, KRT7, MUC2, MUC5AC, MYC, PTGS2, SMUG1, TP53, TYMS
Column: GHFBB-10-295.nxml--Name_of_gene
Caption: stress. Seven of hub-bottleneck nodes were presented in the identified nodes considering closeness (see **Table 2**)  Common crucial genes with differential expression between esophageal, gastric and colon adenocarcinomasTP53EGFRMYCMDM2AKT1CDKN2ACCND1HSP90AA1

Genes (8): AKT1, CCND1, CDKN2A, EGFR, HSP90AA1, MDM2, MYC, TP53
Column: GHFBB-10-295.nxml--Hub

Paper: PMC5758738
